Source: Rummagene, which extracts columns of genes from supplementary tables. Genes are given as human symbols even where the study used another organism, and not in the table's order.

Genes (28): ACOT7 AHNAK ANKZF1 ATF4 AXL CAPRIN1 CEP170 COL5A1 DDX5 ERRFI1 FASN FOXM1 GLMP HK2 HMGB2 HNRNPUL1 HSP90AA1 KIF23 MDM2 MMP1 NANOGP8 NOTCH3 SGK2 SLC30A9 SLC7A11 SMYD2 XPO1 YWHAH
Column: 13578_2025_Article_1504.nxml-Table_1-Target

Paper: PMC12664269
